Source: Rummagene, which extracts columns of genes from supplementary tables. Genes are given as human symbols even where the study used another organism, and not in the table's order.

Genes (62): RRP15, SLC7A2, LIMD1, MTMR4, DCP1A, KIAA1549, ELAVL1, NKIRAS2, AFG2A, ST7L, ZNF398, IPO9, BSN, SMARCC1, BLTP3A, AHR, GAS7, GINS1, GATAD2A, AMER1, STK35, CBX2, LIN28B, DVL3, CALML4, ABCA1, PRKX, ZNF445, C2CD2, ZNRF1, MRPS25, AKT2, RUNX1, GJC1, ABI2, ONECUT2, SLC1A2, ADCY1, CSNK1G1, ACVR2B, SOX11, ZFHX3, TET3, HIPK2, ACVR2A, ZNF793, DCX, APOL6, CCNJ, E2F7, FZD4, CDK6, CACNA1C, RPL28, OTUB2, HIC2, ZBTB39, IGF1R, IL17RD, RTKN2, RIMS3, EIF5A2
Column: NIHMS385549-supplement-14.xlsx-Sheet2-Table_S4_Analysis_of_Top_and_Bottom_5_of_Genes_for_Associations_with_OS
Caption: predicted target genes were over-expressed in tumors from patients with lower OS (Figure 2a, **Supplementary Table S4**)  Supplementary Table S4mRNA sequences having the largest number of predicted target sites from the epigenetically regulated miRNAs and highest inverse correlations with miRNAs (top 5%) and mRNA sequences having the least number of predicted target sites from the epigenetically regulated miRNAs and lowest inverse correlations with miRNAs (bottom 5%)

Genes (60): SERPING1, EFNB2, RCOR1, NCOA6, MUC7, ANGPTL2, ICOS, SPTY2D1, PRKAB2, OTULIN, KIF1A, LANCL1, POLR3G, CPNE8, PPRC1, DYRK1A, SLC5A12, LRP1B, KLHL12, RNF19A, EIF3H, ULK2, SUSD2, SHANK1, YTHDF3, RIPOR2, POLR2A, CYB5D1, BMPR2, CCDC149, HS6ST3, THOC1, ALDH5A1, KLHDC3, DSG3, RALB, RUFY3, DBT, PLD3, SNX16, ATP5MC3, RNF38, TMEM65, CD48, SLAIN2, PLEKHO1, IKZF2, UNC5D, ARHGEF15, TTPAL, GAN, HEMK2, OGT, PLXNB3, ATP1B4, APC, DMRTC2, DUSP19, ATP10B, PRR13
Column: NIHMS385549-supplement-14.xlsx-Sheet2-Unnamed_2

Genes (1194): XPNPEP2, OSMR, PLXNA2, SLC25A16, YTHDF3, OSBPL8, PDE4B, SLC36A1, REC8, EHD1, EGR3, SLC25A43, HAND1, GPR132, PARP14, UNC119B, SLC19A2, AFAP1, MRAS, ONECUT2, PRKG1, AMMECR1L, MYO5A, TTYH3, SETX, ZFHX3, LRRC20, GSG1L, IRS1, SLC37A3, ZSCAN25, TMEM237, ICMT, LRP5, ACTR1B, POLL, EEF2K, JPH2, CCND2, CCDC68, CHRAC1, MIPOL1, DPYSL2, GRB10, XRN1, NLGN2, OSBPL3, MPZL1, MCOLN3, ZNF81, IPO8, ABL2, SGTB, NABP1, SCAMP4, PPP1R15B, ZNF346, MOB3B, CALU, MAP4K3, PMAIP1, OPHN1, SIX4, PAFAH2, KCTD10, GPR161, RRP1B, NID2, B3GAT3, FNDC3A, FERMT2, SEL1L, VPS25, LMX1A, ZNF616, NAALADL2, PPFIBP1, PHB1, PDE11A, VPS33B, ZNF623, IL17RD, ELAVL2, TUT4, NMNAT2, LIFR, INPPL1, CCL22, BTRC, UBN1, CLEC2B, COL1A2, MAGT1, PRR18, TGFBR1, ZNF280C, HMGA2, RFWD3, RPL35A, PARD6B, STK24, SELENOT, TGDS, RAB22A, GALNT12, ZNRF1, ADAMTS5, SIRAL2, CTNNBIP1, CMTM4, SLC30A8, NIN, ZNF273, MYRIP, SEMA6D, ARL1, DOLPP1, ZDHHC16, ZKSCAN8, MCC, AVEN, RICTOR, GLUL, SCAMP5, OGDHL, MNT, CNOT6, STARD13, TTC23, UBE4B, SAMD10, GOLT1B, KATNB1, SPRY4, NFAT5, SMCR8, HIC1, CDC25B, LRCH1, ALPK3, ELOVL4, SOX11, LPP, PDIA6, GRIN3A, KLHL12, AMER1, PDE4D, AHR, KATNAL1, RDH10, NRAS, PCDH7, CINP, CAPN5, LASP1, RPS6KA3, ADAMTS14, POLR3D, IKZF2, CSPG4, AFF2, TSPAN9, UBE2H, TMEM132D, RNF138, PLK2, AGR2, SLC30A4, ARHGAP29, IKZF1, PLXNA4, GGA3, YPEL2, MRPS25, NKX3-1, IDH3A, GLTP, COL15A1, ABCB8, CNOT6L, PPT1, CFL2, GOSR1, KCNAB3, ZNF566, CCL7, SENP5, TET2, DHTKD1, CDK6, PLPP6, TEAD1, TEX2, BMAL1, MITF, MMD, KCNC4, FUT9, PHLDB2, WNK3, FBXO44, KLHL21, ZDHHC17, CCPG1, GDAP2, PGPEP1, ZFYVE1, RASGEF1C, TEX261, SMC1A, RNF213, TBCD, KIAA1549, SLC6A15, ACVRL1, PPM1F, NOS1, FSCN1, BDNF, SLC9A6, OTUB2, SNRK, SPAST, MINDY1, FANCE, ADAMTS18, ERO1A, CDK5R1, ZNF618, TTPAL, GABRB2, SDC4, RIOK3, TMED5, NEUROD4, ACAD9, TRAF1, RDH13, EIF2B2, ITGA2, SAMD9L, TBKBP1, CASZ1, SHROOM3, STARD4, CREG1, NNT, CMTM3, EHF, KCNC2, REPS2, FOXJ3, ADAMTS19, RALB, MICB, IGF1, PLCB4, FGFR3, HEY2, VPS37B, RUNX1, H2AZ2, CALML4, SLC25A22, CHUK, CD93, CHD2, RAB6B, ASXL1, ARHGAP26, PDIK1L, DVL3, SNX1, NSL1, NDST1, SERPINB9, PSD3, GPRC5B, SESN1, TLNRD1, XIAP, SETD7, BCL9L, LOXL4, CHST3, SFPQ, RELT, ZNF532, ZRANB1, SETD5, MOB1B, CREBZF, ZDHHC22, ELL2, CEP85, CPM, ENAH, THOC1, GRK3, TNFAIP1, PPARA, ZNF212, GPATCH3, TMCC1, FSD1, SMAD2, SLC2A4, GALNT1, APOL6, RIMS1, SYNPO, DOCK3, CRTC1, DCLRE1B, GALNT7, PITPNA, RBM19, KLF12, GRIK3, SCN2A, ST7L, IQGAP3, MKLN1, GPX7, BAHD1, SERPING1, TPPP3, IARS1, DNAJC18, ATP8B2, SLC4A7, SAMD12, CYFIP1, SH3BP2, GLIS3, DYNLT1, KLC2, LIN7C, THAP2, SLC20A1, STX11, SLC25A25, ZNF445, ERCC4, CPEB3, BCL2, LYSMD4, SENP2, SLC4A4, UBE4A, MOXD1, TMEM65, BACH2, FAM20B, MEAK7, MRS2, LIX1, LCOR, SLC46A3, BRWD1, SLC5A3, PEG10, PTGR3, AKT2, TMEM135, DENND6A, GOLGA4, FCRL5, USP20, ARNT2, VTI1A, DCP2, S1PR5, AMOT, ZNF365, SYT10, RNF144A, KLHL28, ZNF141, CALM1, AHCYL2, RAB11FIP1, PBX3, TNFSF10, CACNG4, SLC16A10, BCO2, TNS3, AMOTL1, GALR1, MAP2K7, CSNK1G1, CRISPLD2, NECTIN2, CLASP1, PALD1, SSR1, EFNB2, IPO9, ZNF398, NME4, ADAMTS1, CERS6, GFER, KIAA0319L, MOCS3, GINS1, CCNJ, GNL3L, ETNK1, PARN, FZD4, RBM24, SNX24, ABHD2, COL12A1, FPR3, CNTNAP2, TMEM26, LRIG2, MINDY2, E2F7, LANCL3, TRAM2, CARM1, SGCD, ARHGAP20, CYP8B1, STK40, MFAP3L, AURKA, RCOR1, KALRN, KIF3A, LIN28B, SLC7A1, PROK2, RNF111, INTS2, IL6, IPO5, SERP1, ANKRD52, OSTM1, PRDX6, GATAD2A, RGS16, DNM3, CCDC88C, CRY2, LANCL1, NKRF, TMTC1, DICER1, RTKN2, RIPOR3, PPIF, FOXN4, SSH2, ZNF548, MON2, ERLIN2, ST3GAL4, ABI2, CCDC138, GJC1, DBT, MTMR3, NIPSNAP1, ZNF154, VANGL1, NXT2, BCL11A, ZC3HAV1, PLXNB3, STX17, WDFY1, CLTC, SLCO4C1, TNPO1, IRAK2, CAPRIN1, ACVR2A, SLC39A13, ZNF43, ICOS, ANKRD17, GALNT2, UNC5D, VAV3, DPP4, AGPAT3, AGPAT4, ATP6V1A, MTR, ALG2, RAB8B, FBXW2, SERTAD2, MMAB, SHANK2, CREM, MXI1, CREBL2, TP53INP2, SYNJ1, COL14A1, ZBTB39, HOXC11, AMER3, NXPH1, RBM12B, LYRM2, BTBD9, PCYT1B, HOOK1, ITGA3, SLC5A6, ANK1, SSX2IP, LOXL2, HERC6, CTSC, PLPP3, RHOBTB2, ADGRL1, PDLIM5, POLE3, NAP1L1, PIP4K2B, OTUD4, RIMS3, GAS7, CILK1, NUAK2, ZHX3, RNF24, SOHLH2, FOXN2, PIGK, AURKB, SNX16, ARNT, HAS2, WASL, EDC3, ANK3, CEACAM21, KLF9, SH3TC2, DIAPH2, ZKSCAN1, ATP6V1C1, HOXD1, WDR18, GJA5, PIM1, ELF4, PDE5A, LRIG3, TULP4, SPTY2D1, RALGPS1, ATP5MC3, WDR33, CYB5D1, RPL28, SOCS5, EDA, TMEM168, AREL1, NAV1, PLCD1, RETREG3, H2AJ, MARCKSL1, FCHSD2, CYBRD1, L2HGDH, MBTD1, IGF1R, SLC11A2, ZNF148, SLCO5A1, TBC1D20, EPB41L1, KMT5C, SLC31A1, FBXO30, MEF2D, EFNA3, SLC2A13, BRF2, FOXP1, SHANK1, ARRDC3, SLAIN2, C2CD2, GPR155, ECE2, ZNF689, RBM47, ERC2, LBR, LIMK2, ZNF200, EPAS1, ACSF3, APC, VGLL3, MAN2A2, DLGAP2, ZBTB44, CBX2, SC5D, KCMF1, LGI2, SRF, PLXDC1, TWSG1, RNGTT, CBS, TEAD3, DUSP5, ZSCAN22, ZCCHC24, HELZ, TFRC, CACNA1C, NCALD, BOLL, DRP2, CDC14B, KSR2, CHD6, ST8SIA1, ZBTB10, KIAA0513, TNFRSF10B, PPP1R3D, CBL, GLCE, DNAJA4, FGFR4, PCGF5, GRIA3, MIGA2, ULK2, DCP1A, PELI2, WWC1, KLHL3, IDH2, PLXNA1, MTMR4, TMEM109, IER3, NECAB1, FREM2, MTMR14, SFXN1, IL10RA, PRRG1, GALNT13, MAZ, PXMP4, TNKS, PRICKLE2, MAP3K20, TIMM13, JARID2, SHROOM2, TENT5C, CD48, RGS12, RRP15, KDSR, DMD, RIGI, RAD1, FARSA, COL3A1, ACVR2B, PRRC1, BTBD3, CEMIP, IRF4, CAB39L, MTMR12, PPP2R1B, BSDC1, DBF4B, CRTAP, MIEF1, RSF1, IL18R1, SLC6A6, CPD, RAB3IP, ESPL1, TBP, PRKX, MIB1, SLC5A12, MYLK, MTHFR, NPTXR, MTM1, EIF3H, TMPRSS11D, PMM2, RYBP, SCML4, AKT3, THUMPD3, POLR3G, ADAT2, TSPYL5, NCOA6, GIMAP5, ATP10B, TCTN2, PGM2L1, MDC1, SFT2D3, RUFY3, COL19A1, TCEAL6, RBSN, SLC1A2, SMAP2, TP53INP1, ADCY1, AKAP5, PTPRT, CEP63, SH3PXD2A, DHX35, PCNA, LDB3, HLF, KITLG, DPH5, PODN, PIGA, PPTC7, PALS1, RNF38, RAB11FIP2, SNX6, KCNE3, SLC8A1, FGD6, CLN8, PTPRD, ID4, SNTB2, INHBB, SESTD1, ANKRD11, CDC14A, CAPZA1, ITPR2, PLXNB1, ACOX1, MTARC1, RASSF5, MAPK1IP1L, HIPK1, HOXA9, NOLC1, MORN4, HPCAL4, CCNE1, KLF4, AGO1, PRR13, ST8SIA3, DDX3X, MTFR1L, PLAG1, PHLDA1, NLK, PHACTR2, DUSP19, CD40, TRAF5, FZD5, RAB11FIP4, CLEC7A, INA, LDOC1, OTULIN, ACSS2, CCDC25, PRDM1, KLHDC3, SEZ6, TMEM127, PLEKHG4B, UST, SH3GLB1, AFAP1L1, VASH2, CDKN1A, PNPLA3, MOV10, PLA2G2D, TPP1, SMURF1, PDGFC, TRAK2, HADH, STK38, ALDH5A1, USP21, KIF21B, JADE2, EPB41, CSTF2, TMEM138, RPS6KL1, ATRX, MPP2, PIP4K2C, SNCG, ASB1, CCDC93, MTUS1, GTPBP1, SMARCAD1, SLC6A14, RAPGEF2, THBS1, TOX4, CHRNB2, CCDC6, SLC30A7, MRE11, RABAC1, FBXO33, USP37, CENPK, TNFAIP3, NFKBIL1, EPHA2, CALCRL, CLDN1, PATZ1, ATXN1, LNPK, SH2D3C, PACS2, PTPRB, ABCA1, NAPEPLD, BTG2, PDE7B, ZNF540, ARHGAP5, MAP9, CAPN6, IGFBP4, RNF114, APPBP2, IRS2, LRRN3, TARBP2, PIK3R3, MYO5B, TGIF2, GABRA4, CPNE8, KCNJ2, ARHGEF12, DET1, RNF141, THRB, PPIA, SLC22A3, MYO1F, ZNF597, SNAP23, PMM1, DIABLO, CUL2, EPG5, ROBO1, GAN, EIF5A2, CANT1, ICA1L, BMPR1B, ZNF362, STK35, CAP2, NUDT11, PRPF40A, PACRG, DENND11, PAG1, SLC20A2, HEMK2, ENSA, ADAMTSL3, SERBP1, SUSD2, QKI, TUT1, HIF1AN, BMPR2, DUSP18, PEMT, KLHL24, MCPH1, B3GNT4, OGT, RAB15, POLI, MED1, WSCD1, RAP2B, KPNA6, TTL, XAF1, UTRN, PRKAB2, ANKFY1, ZNF793, HMG20A, LAP3, TMEM121B, SH2B3, PRKCD, RIT1, ADCY9, NEBL, ARSJ, CKB, MIER3, CCN4, NKIRAS2, TRIM2, ARFGEF2, RNMT, PLEKHO1, DYRK1A, LIMD1, B3GALT5, COIL, ARHGAP12, MANBAL, SYN2, DNMT3B, HDLBP, ADIPOR2, TFEC, ABCC5, H6PD, RASSF4, HIC2, WDR26, ABL1, ARHGAP18, HNF4A, ATP7B, OBSCN, HS6ST3, APLNR, TMEM143, CMTM6, TRPC6, VSIG4, FOXN3, STEAP3, USP33, MID1IP1, KIF1A, RUBCN, PURB, ZNF100, ATP13A3, BSN, PURA, IRF2BP1, ARMC8, SLC43A1, UBE2K, ARHGAP19, TLK2, UBE3B, ATP1B4, NDRG4, SMARCC1, E2F6, WDR62, DCX, GRPEL2, FAM167A, BLTP3A, ISY1, PRPS2, HIP1, IL1R1, ANP32E, SEMA5A, ELAVL1, HIPK2, SLC35B4, ENTPD7, CAMSAP1, SYT4, FAS, RPP30, SMARCA2, ZFHX4, GGA2, CCNJL, GFRA1, HEG1, KCNMA1, ZBTB5, TK2, VCL, ZC3H6, ZFYVE26, TRIP10, CDV3, SCN5A, MAP1A, SALL2, USP31, SUFU, LRATD2, ZBTB40, ENTPD6, RSPO2, FBXO40, RHOJ, CPEB2, ERLIN1, USP38, PRKD3, ZNF329, RFLNA, TSC1, CACNA1E, MUC7, SFTPB, ZBTB41, B4GALT1, SLC31A2, SLC38A1, KLHDC8B, E2F5, TET3, NTRK2, RFFL, SPATA18, ARHGEF15, ECM2, FNDC3B, PLD3, ZBTB34, TSC22D2, PLEKHG2, AFG2A, SNX18, PUS7L, RPS6KB1, STK10, TNFRSF10D, ATG12, BET1L, GCNT4, CCDC149, MYO6, KPNA1, PGR, DMRTC2, RIPOR2, APAF1, FUT4, KBTBD8, GALC, DSG3, ATRNL1, CTPS1, PRDM16, POMT2, BFAR, SNX11, POLH, GNB4, PPP2R3C, ELOVL6, KCNK6, POLR2A, FOXO1, STX1A, ENTR1, ETS1, EIF4E3, MICU3, RASL10B, ROBO4, TBCC, KCTD12, SLC25A36, TAF8, TLR4, VPS33A, TTLL5, CD276, CUL3, PLXND1, DYRK2, ICOSLG, CYLD, RNF19A, RHOD, BCL2L2, POPDC1, ANGPTL2, SLC12A6, TRIM67, SIPA1L2, ANKRD12, LSM11, SRGAP3, ITGB8, YAP1, GALNT4, MAP4K4, EPB41L4A, IRF5, ZNF839, VPS13D, LRP1B, SLC7A2, CAMK2G, AP1S2, ARID3B, EFS, GPD1L, EML5, MLXIP, DTX3L, TTLL4, SEMA4F, NEO1, AP3B1, ZNF577, COL5A2, KCTD14, DDX6, FHIP2A, M6PR, CALHM4, FRS2, ANKRD13D, PRPH2, C1QTNF6, ZNF12, GIN1, TPMT, LRRC59, MTMR11, ARL5B, GAB2, XK, AKNA, SMAD5, POLR2E, MYO1C, B3GNT5, CHFR, PI4K2B, TAF5, APPL2, PPP1CB, TMEM178A, PRLR, DGKD, MYH10, CALN1, PRKAA2, EPB41L5, BAK1, STAT2, SCUBE3, PPRC1, ZIC1
Column: NIHMS385549-supplement-13.xlsx-TABLE_methylated_mirs_gene_targ-Supplementary_Table_S3_mRNAs_inversely_correlated_with_miRNA_expression
Caption: that were significantly enriched for predicted target sites from the set of 55 miRNA (**Supplementary Table S3**)  Supplementary Table S3. List of miRNAs and mRNAs that were significantly inversely correlated for their expressionNumbers in each column represent the r values for each inverse correlation. Only mRNAs that had a statistically significant enrichment for target sites for the epigenetically regulated miRNAs are listed (p-values for the enrichment are listed in far right column)

Paper: PMC3477279
